Paper: PMC5910290
Gene lists read by software from the paper's tables and supplementary files (Rummagene). Names were converted to human gene symbols, whatever the organism studied; row order is not kept.

Column: v1.xml--Gene
Genes (22): APRT, CLDN16, SLC3A1, PRPS1, NHERF1, SLC26A1, CYP24A1, SLC34A1, CLCN5, GRHPR, CLDN19, SLC34A3, OCRL, CLCNKB, SLC4A1, ADCY10, XDH, SLC7A9, CA2, CASR, AGXT, HOGA1
